Paper: PMC7528457
Gene lists read by software from the paper's tables and supplementary files (Rummagene). Names were converted to human gene symbols, whatever the organism studied; row order is not kept.

Column: v1.xml-Table_2-Unnamed_0
Genes (22): ADA, CCL28, CD5, CD6, CRP, FLT3LG, HGF, IL10RB, IL13, IL17A, IL18, IL18R1, IL1B, IL4, IL5, KITLG, OSM, S100A12, TNFRSF9, TNFSF10, TNFSF11, VEGFA
